Paper: PMC2871157
Source: Rummagene, which extracts columns of genes from supplementary tables. Genes are given as human symbols even where the study used another organism, and not in the table's order.

Column: v1.xml-Table_1-Table_1
Genes (9): CLK1, CSK, EPHA3, HCK, LCK, MAP3K5, PAK4, PAK5, SRC
